Paper: PMC12804156
Gene lists read by software from the paper's tables and supplementary files (Rummagene). Names were converted to human gene symbols, whatever the organism studied; row order is not kept.

Column: BLOODA_ADV-2025-016126-mmc1.pdf-0-Target_antigen
Genes (9): CD19 CD38 PTPRC CD22 CD24 MME CD34 CEACAM6 CD58
